Paper: PMC6798000
Source: Rummagene, which extracts columns of genes from supplementary tables. Genes are given as human symbols even where the study used another organism, and not in the table's order.

Column: mmr-20-05-4125.nxml--Unnamed_4
Caption: The top 10 upregulated and downregulated circRNAs identified by microarray analysis are listed in **Table II**  Annotation of the circRNA/miRNA interactions for the top 10 upregulated and downregulated circRNAs in the microarray analysisGene symbolSUZ12CDYLPCMT1CRLS1RBM23N4BP2L2MBOAT2UBXN7DNMT1RPL27AFAM53BZNF362ACTR1BCADM4SELLHADHAPOLBRTN1MED13
Genes (19): UBXN7 HADHA CADM4 MBOAT2 DNMT1 N4BP2L2 FAM53B CDYL PCMT1 SELL RBM23 MED13 RTN1 CRLS1 ZNF362 ACTR1B SUZ12 RPL27A POLB
